Paper: PMC12192714
Gene lists read by software from the paper's tables and supplementary files (Rummagene). Names were converted to human gene symbols, whatever the organism studied; row order is not kept.

Column: ijms-26-05446.nxml-Table_1-Unnamed_5
Genes (10): PIK3CA EGFR SLC6A4 DPP4 MAPK14 SRC AKT1 JAK2 PARP1 MTOR
